Paper: PMC12614742 (part 1 of 3)
Gene lists read by software from the paper's tables and supplementary files (Rummagene). Names were converted to human gene symbols, whatever the organism studied; row order is not kept.

Column: NIHMS2112495-supplement-MMC2.xlsx-S7-Unnamed_10
Genes (1628): ZNF233, HTT, KIF9, ZNF292, WWP1, ST3GAL4, GTF2I, IRF1, COL5A2, H4C8, PHTF2, CPXM2, GBF1, CLDN23, ZNF821, SPDYE5, ATP2A3, LAMC1, SIL1, LTBP4, RPAIN, HERPUD2, TOMM20L, AHNAK, MFAP3, FGF7, POP7, PCDH17, NUDT6, WDR91, CDK5RAP3, TEX35, CYP2A6, GPRC5C, SLC37A4, CLDN7, PITPNM3, TUFM, BCL7C, IHO1, ATXN2L, FAM185A, DCP2, XRCC3, FOXO3, DDI2, GCK, C11orf65, POLR2L, PPP2R3C, RNASEH2B, TTBK2, LCORL, CELF1, H1-4, PDHB, GUSB, TUBGCP4, IKZF2, DYNC1I2, CARNS1, TMBIM1, COL6A2, RAB11FIP5, RUSC1, DHRS12, BMPR2, PAPLN, CORO1C, HMGCR, JAZF1, TDRD15, DDAH1, GRK2, CCND2, PCYT1A, FANCA, CLXN, HERC1, CFB, HSD17B12, SNX14, SIRAL2, CCDC125, PLCG1, KDSR, FSHB, SLBP, ELP1, NIPSNAP1, FCGR2B, GIMAP4, CARMIL3, ERAL1, PHF11, FAM24A, GBA1, GHRH, ZNHIT3, SKOR1, FAM234A, PTPRR, CD300LG, TCF7L2, SETD5, ATP6V0D1, RPS26, ANGPTL7, TBC1D10C, GTPBP3, KDM2B, ZNF573, RERE, HBEGF, MAPRE1, TM4SF19, RPL23A, COXFA4L3, FAM228A, ARMS2, NNT, KIF5B, PRMT7, CCDC51, NUAK2, PABPC4, USP53, TBL2, TRIM8, GOLGB1, TAL1, PSKH1, RBM34, WDR90, SESN1, ITIH1, SS18L1, MYBPC3, MPDU1, PRSS12, C5orf34, TAOK2, TMEM60, NOTCH4, PROCA1, PPP2R1B, ZBED5, GGA3, CCDC92, ZNF420, ERGIC2, GRIA1, HLA-B, CMSS1, FCSK, NFE2L1, SULT1C2, ISCA2, CHMP3, SACK1C, SLC35G6, KIAA1328, WDR20, MAFK, VTI1B, UQCR10, WNT3A, STK38L, FSD2, ANO10, C5orf47, OVOL1, OPRL1, OLA1, KLHL8, PGM1, RPL37A, ALKAL2, AURKB, SLC38A2, ZC3H4, PRAG1, TLCD3B, FCRLA, KIF1B, KMT5A, PRMT8, IQCN, TACC3, PARP12, SHMT1, FAM120A, PRPF3, SP1, FAM227B, BEND7, SYT10, HARBI1, PSMC3IP, ITPKA, ZFHX3, TRAF1, SEC23IP, MAX, GAB1, NCKIPSD, CEP68, GNA12, UMPS, DNER, ADCY4, OGDH, NCF1, UBE2E3, TCEA2, NDST1, VEGFB, SPG7, PDE4B, C3orf49, GLT8D1, C12orf60, HAGHL, PSMB10, USP36, RIC8B, NPEPPS, C20orf141, PEX14, TP53BP2, LTBP2, UNC13D, YKT6, M6PR, DLG5, ABCC5, SCARB1, USP14, MARK2, NUDCD3, SPPL3, AHCY, EHD4, CAND2, ACSL1, ANXA5, SLC25A24, ZNF664, COX8A, MNS1, CSF3R, NPAS4, HNF1A, SPRY1, EEPD1, GPR137, RAD23A, ADH1C, CHST14, SPHK2, DNAJC12, HPN, EYA1, PROX1, ITGA2, DENND4C, FLRT1, SLC7A6, ADH4, MAP1B, ITPK1, ANKRD54, POU6F1, PNKD, KANSL1, KLHL21, CPEB4, AP3S2, TPCN2, CYP4F2, LRP4, SCAND1, BICD2, SP5, ADH5, PCCB, FGF21, TMED2, KLHL17, C1orf105, KAT2A, ZGPAT, FNBP1L, SLC22A5, CNNM2, SOAT2, PKN2, UQCC5, C3orf80, ADGRG6, SERF2, SLC20A2, COL2A1, MPND, APOL6, MLXIPL, USP38, PPP1R36, CSF3, BNC1, HACE1, DYSF, ELF1, ZNF644, SRFBP1, MON1A, TRMT61A, PRKCE, CFDP1, FAM53A, TEX10, PAFAH1B2, DPY19L3, DSTYK, RFC1, MLX, CORO6, MICA, SAXO1, AAGAB, ETAA1, ZSCAN21, HOXC4, TRIOBP, BCKDHB, YEATS2, STX1B, STEAP2, GNA11, BAMBI, TMEM107, AMZ1, CEP170B, C19orf47, DNAJB4, CBFB, MYOZ1, KLRC3, KCNMB4, FABP2, KCNIP2, EVI5, NF1, AKR1C1, IFITM3, UCN2, CSE1L, TMEM219, TPH1, TARS1, WBP2NL, IL17RA, TPST1, FADS1, ANKRD36C, CWH43, FUT8, PIGL, SCNN1A, TBC1D14, HEYL, SEMA3C, FAM184B, ZSCAN2, GLI2, GPR21, TRIM65, LTBP3, FGFBP3, DCAKD, TREM2, WASF3, AP1G1, KHNYN, ARFGAP3, POM121L2, VIL1, LYZ, SHANK3, MVP, FBLN7, ADNP2, MAST2, CCNL1, C16orf86, CATIP, ZZEF1, AGPAT5, ZNF512, MBD5, MED4, LDLRAP1, DOCK3, SNX19, DYNLL1, MTRFR, CTSF, LIN54, INO80, ATXN2, PPP1R1C, ALPL, GATD1, FEN1, ABI2, TRNP1, ARG1, UVSSA, CKAP5, NADK, BAIAP2L2, SORT1, MAPK7, SLC38A1, MECR, CFAP61, HMGXB4, AMIGO3, HMG20A, TNP1, KATNA1, PDZK1IP1, SLC12A2, KPNB1, ZNF385B, NAT8, ADAM17, YWHAZ, RPAP1, MOSPD3, RAD52, RIMKLB, GOLGA6A, GATM, C4B, GTF2A1, TNPO1, RAD51, LRRC10B, LRRC66, GRM1, SNX13, LAMA5, EXOG, ATF1, ALKBH3, DNAJB7, DMTN, ARHGEF18, SACS, MGAT3, COX14, MACROH2A1, NUP88, ZFAND2B, GXYLT1, DOCK5, UBE2L3, INTS4, EFCAB5, SEMA3F, OMD, HLA-A, CACNG1, EPOR, SLC33A1, PPDPF, GPR52, ZNF559-ZNF177, RBL2, TRMT10C, NUS1, VAPB, PITPNM2, ARHGEF40, LRATD2, FOXN2, TNFRSF10C, FILIP1L, NLRC3, ASAP3, GIMAP7, RARRES2, PDE5A, C1GALT1, STAB1, MORF4L1, HOXD9, SELPLG, CCNP, BIN3, CLCNKB, HOXC5, WASHC3, MAP9, MIF, NKX3-1, DPP3, MXRA7, ERAP1, NFATC1, GH1, ZBTB38, R3HCC1, BRD3OS, MAP2K6, EFNA5, AHRR, RAB3A, PCMTD2, UCN, JAML, HSPB9, TAGLN, L1TD1, ANGPTL8, NVL, RAPSN, POC5, SZT2, WDR26, ZNF607, RP1L1, PISD, RNF34, CBX1, GSDMC, ZNF654, ITGA1, PPARG, PAXBP1, ARHGEF26, ZFYVE21, HAX1, GGT5, LCT, STAG1, FKBP10, SFTPB, PHF13, MARS2, BNIPL, ZNF609, CHAF1A, PEPD, NPC2, XPO5, REST, ZKSCAN5, MEGF9, BCL2L13, COL7A1, PPFIA2, PEAK1, TRAK2, PTCRA, PXMP4, FREM3, DUSP16, HRCT1, CASKIN2, TFAP4, FAM120B, GOSR2, SPC24, CCT2, STUB1, ADRB1, FUT2, BBS2, GATAD2A, SLC12A8, MYO1B, MAP1LC3A, PGP, FAM222B, SLC35F5, GPBAR1, DOK7, DISP2, ARHGEF2, SENP6, PLPP5, SLC2A4RG, SAG, EFL1, GLS, DPAGT1, BAP1, FRMD8, FGFR1, CASTOR1, FBXO11, BTN3A2, TTC9B, MAT2A, PERM1, MICB, STX4, TMEM115, IGFBP6, NHERF2, ABO, DNAH7, USP35, HLA-DPB1, SWAP70, AK5, ZNF335, PSEN1, PDCD5, OR51E1, SPOUT1, HSPA4, PSMG1, CSNK1G1, MISO1, PMEL, VPS13C, FNDC9, SCCPDH, DSTN, SLC25A29, TRIM74, RMI2, CYTH1, GADD45G, CHD7, DDX18, SGPL1, SFMBT1, CALML4, SYCE1L, EVX1, TCF21, INO80B, ZDHHC18, FAM216A, SLC41A1, DIP2A, TM6SF2, CD19, RALGPS1, CLPTM1, REV1, ZBTB46, TNFAIP3, DUSP14, IGF1, KDF1, KCNH3, CD164, MSL2, NUDT14, PCGF3, LBH, RAPH1, SEC14L4, RELA, DNAH1, DPY19L1, DMP1, CLNS1A, HECTD4, PRSS53, TIMM50, NDUFB8, TIA1, FRMPD2, GLIS2, PSMD11, FADS2, BRWD1, KPNA4, KRTAP5-7, ZSWIM8, RAB8B, AS3MT, BGLAP, ADAMTS7, YARS1, ARHGEF19, HLA-F, RAC1, FCGR3A, PRSS8, PLCL1, APOB, CDK11A, MRAS, MIEF2, PABPC1L, DRAM1, IER5L, NFE2L3, LACTB, ENTPD3, KCNJ12, TUBD1, FAM220A, CACYBP, EIF2AK3, AMBRA1, SLC15A2, GPR61, ACSL5, HEY2, NFKBIL1, MANF, ROCK2, CTSB, HOXB3, C2CD2L, SH3PXD2B, APC, NASP, DLAT, LRRTM2, SLC25A47, C14orf39, SLC35E2B, IRX3, PHC1, CPNE8, RAB24, ATP5IF1, PREX1, FGD5, CAMK2B, GBE1, ZNF440, PKD1, XKR8, SLC50A1, CEP131, USP19, KLC2, CHFR, EPB41L5, TRIM66, RPS6KB2, B3GAT1, DUSP7, CCDC146, MAU2, SLC68A1, TMC4, HSD17B13, KIF3B, ENO3, PHF20, TMEM229B, BMP8A, TP53I13, ID4, HLX, PANX1, JUND, MTCH2, FHIP1A, AK3, PDE3A, VPS13A, DCAF12, HHIPL1, TRIM73, PDCD6, CDCA2, STRN4, AKIRIN2, CYB561D2, TMEM82, ANKRD26, SLC25A37, MAF, GSAP, MCF2L, PPP1R3E, PDCD6IP, NARS2, VLDLR, SIM2, ACP2, ZMAT2, CACNB4, XPO7, CHMP1A, OSGIN2, CYP2R1, DLST, TMEM106B, OSBPL7, MDM4, SLC9B1, NUP210, PRM1, CHEK2, INPP5F, PLEKHA1, MMP24OS, PIK3R2, POU5F1, PRIM1, SLC2A12, CHRM4, RMDN1, FOLH1, SSPN, SRP14, ECM1, FBXO33, DEFB121, COX7A1, PLCB2, CDK12, CNTF, UBE2R2, NPC1, BORCS7, PHLDB2, NT5C, HSPA1L, YDJC, SLC27A5, LRRC69, SNX4, DGLUCY, AGT, MAP4K4, PTPRA, NIM1K, AMOTL2, DPYSL5, HMBS, SLC34A1, GPIHBP1, TPD52, SENP3, SIRT3, THOP1, GFPT1, ZRANB1, CYTIP, GNMT, WDR12, FHOD1, AMPD1, SETD1A, NOC3L, ZFP1, OR4C13, BLTP3A, TECTB, SGSM1, P2RX3, U2SURP, ZNF165, TNKS2, SELENOI, LIMK1, ALG10B, GUCY1A2, FRAT2, FHIP2B, WFS1, DIDO1, NCOR1, DMC1, HLA-DRB1, SREBF1, CEP192, PLEKHM1, ZNF512B, GRAMD1A, ZNF236, FCER1G, RGP1, PSPH, CSF1, CHTF8, PRELID1, PHC2, LRRC8D, NFKBIB, G6PC2, INSIG1, CD79B, HMGN1, CDC42BPA, APOC2, JAK2, LSP1, EYA3, COX4I2, ZNF282, BBS12, ILRUN, TMCC2, CD40, DEFB136, TIMCC, VEGFC, KANK3, POM121C, APOA1, ZDHHC6, RRAGA, KDM1A, TECPR2, RPGRIP1L, SPI1, NCOA6, ZNF641, CYBRD1, KCNJ2, CEBPG, HLA-DRB5, TIE1, DNMT3A, FAM24B, NEU1, SLC35D1, FGFRL1, KNTC1, LIMD2, DNAJA3, QTRT1, MANBA, ATXN7L3, SF3B2, NOP58, PPP2R5A, ODF2, UBXN7, HLA-G, LAPTM5, ID1, MGMT, TTLL4, PDS5B, SLC5A11, DNAH10, EEF1B2, SCAPER, PHF5A, SELENOH, PHTF1, SOCS5, GSK3B, ABTB1, TASOR, DEF6, HNRNPM, CHRNB4, AEBP1, MASP2, IFIT2, SCUBE3, CABLES1, CSF1R, EGR4, CCT6A, DGCR2, PNISR, ZMIZ2, LMF1, CENPX, TRIM27, DPEP1, MMRN1, CYP20A1, AZIN1, SLC30A5, ARHGEF15, PKD1L3, RAB11FIP4, SUGP1, USP34, VPS11, PHETA1, MLH1, H3C12, FOSL2, DR1, SLC25A17, POC1B, PYGB, LRCH1, ITCH, PLA2G12B, MVB12A, CCDC121, PRICKLE1, ABCA8, SP3, SGF29, KBTBD6, CEP43, ADAMTS8, CAMKV, CCNE1, PSD4, ITIH3, CCDC12, GPR137B, C2orf42, PROX2, ZNF587, MYEOV, RCC1, C22orf42, MTAP, FAM76B, SCAI, PXK, S1PR3, RBM5, CDC123, AP2A1, GFI1, PCNX1, ADH1B, CNIH3, LEPR, CA8, PGRMC2, ILF3, PPP2R3A, HOXC9, MKRN2, ERLIN1, DNAJC13, PLEC, NIPBL, TPSAB1, PLA2G6, ENTR1, STARD10, RSBN1L, DPM3, TAF4, HGSNAT, TBX15, MAP3K3, WDR31, HGFAC, LIG3, HSD17B1, CALCRL, DNLZ, ISG20L2, MS4A6A, ZNF322, MMP24, PPM1E, HLA-DRA, XPO4, ADARB1, LRRFIP2, PENK, NME9, CISD2, CABP7, RUNX2, RPS6, GIN1, GIGYF1, TTC19, FBRSL1, TOM1, GPR75, DHRS11, ZNF75A, BMP7, NDST2, LST1, LMO1, PTPN9, CBARP, EPO, CREB3, LMAN1L, GJA9, PRKAB1, IRF5, NUCKS1, RPN1, HLA-C, ANHX, ICA1L, MFSD2B, IFT80, EIF4G3, FOXN4, PELO, LARP4B, PTCD1, POFUT3, MXD3, ZNF100, CLP1, OCIAD2, TARBP1, CCDC157, SLC4A11, UBE3C, FAM124B, ZAP70, HOXB5, LARP1B, BTNL2, IMPDH2, MN1, GSTM4, EVI2A, SCYL1, ANKHD1, CYP2W1, WARS1, JDP2, HYLS1, BRI3, ERN1, INA, LDLRAD4, RFT1, TSC2, ZNF548, MAPKBP1, SPMIP11, C16orf90, NKX6-3, ATF7, ANKRD28, ZNF276, ERBB3, ITGB6, KDM2A, NOVA2, STH, LAMC2, AKR1B10, CLN8, SDCCAG8, HOXC8, SNRPC, ALDH16A1, OBP2B, DDX56, DDB2, TRIM59, AKIRIN1, SNAPC4, HOXC11, DMRTA2, CDYL2, AP3B1, WDR1, NOTUM, DTHD1, UBE2I, PGBD5, SLC39A13, LRRC4, FGGY, CYP11B2, TSEN2, ZNF471, KCTD13, EIF2S2, ANKRD44, TSKU, TFR2, DOC2A, ARHGEF12, GIP, UPB1, MYB, MYO9B, HEATR3, CEP76, WAC, CDC16, SERPINC1, EIF2B2, HLA-DQA1, GNB1, NDUFV1, XRN1, EPPK1, MMP23B, TLK1, FBXL20, ATAD2B, MGA, WNT6, PPP1R13B, ZFP30, RALY, FRK, ZFP28, PRDM5, SETD9, DAXX, RPP21, DNASE2, ATP2A1, RBBP5, CNTNAP1, BAHD1, LRRC74A, H1-7, PPIH, SLC2A4, SLFNL1, DHCR7, IGFBP3, CNIH4, CTBP1, PPM1A, SMARCAD1, ZNF184, AGBL2, CASP9, ADK, AKTIP, PPP1R3A, CCNB2, ABCC8, PRR16, UBE2Q2, NMI, KLF12, MRPS26, C2orf69, CIC, SPX, NTAN1, GJB7, DDT, ADRB2, RSPO3, ACVRL1, PGS1, CPT1A, SCRN3, ANKRD27, PTTG1IP, TMEM167B, STRA8, TP53INP2, XYLB, ZNF329, LUC7L2, HOXA9, SFN, NDFIP1, MYH7B, SNX32, ACOT6, CDC25A, SIX1, ZNF436, ZBTB45, GAPVD1, ZNF341, VASN, RBM6, ADGRL4, QNG1, ORMDL3, ZFAND2A, ZNF629, H2AX, PNMT, LMBR1L, MADD, TMED8, EXOSC5, TRABD, GORASP2, ACVR2A, MTX2, TSSK6, BPTF, TTC27, FAM117B, RNLS, TPRA1, STYXL1, DST, A1CF, TMEM44, MFAP2, SLF2, ISYNA1, MYRF, ARFGEF2, LHX3, STARD6, SH2B1, PLCB1, LAMB1, CCR9, FCER2, PCIF1, TCAP, SLC6A13, ERICH2, CHUK, DENND2B, KIF2A, ZSCAN9, DNMT3B, BRD2, MAP4, CYSTM1, AURKAIP1, SRL, SDHA, KLF3, SNN, MACF1, DCDC1, ADGRE5, P4HA2, UPF3A, HLA-DQB1, CEBPA, GOLGA3, TGOLN2, VSTM4, SNX31, MSANTD1, ADAM21, TBX18, USP50, ATXN7, NUP160, ABCA1, PLXDC2, ARHGEF25, MAFF, KCNMA1, POLR1A, TFDP1, SPAAR, ARHGAP19, ALOX5, SLC2A1, CARD9, TBC1D9B, PKIB, ACP1, C17orf58, YOD1, GPX4, RELT, N4BP2L2, C8orf58, NT5C3A, PACS1, FASN, PHLDA2, SPDEF, ANKS1A, GNAO1, CAD, PRKD2, A2M, TRPM7, SESN2, DTX2, CBX4, HBS1L, MIA3, PPP3R1, TMEM120A, TPM2, MRPS17, IRX1, FBXL22, PPM1J, HAPLN4, HOMER2, FAM186B, ASAP1, UBE2D3, ABLIM3, MAPRE3, OCEL1, CFLAR, C4BPB, STPG4, HIBADH, CD2BP2, EVA1B, MARK3, H2BC5, PAQR7, FEZ2, FDFT1, ASPSCR1, ZNF747, FOXD3, ZNF592, LRRC55, SEC16B, MEF2D, GIPC2, MTIF3, DAGLB, NISCH, STBD1, CDK2AP1, ZFP91, PPP1CB, USP24, ARRB2, STAT3, NCOA7, TSSK1B, ZNF251, DLK1, PHF19, EGF, RNF169, EXOSC6, ZBTB17, DAAM2, PTPN13, SIAH3, PRIM2, RHOA, FN3K, JOSD1, CNN2, C4orf36, GPHN, NT5C2, RNF183, IPO8, BAG6, KANK2, ZKSCAN3, RPL31, ERGIC3, SETD4, PPY, MCL1, DDRGK1, SGIP1, SGSM3, OR2B3, CDSN, MLF1, PRLHR, ABCB4, TRANK1, CHD6, INKA2, BAHCC1, HSD17B11, IPPK, ANAPC4, PRMT6, KIF20B, PABPN1, PHACTR4, NOL4L, TFEB, FES, SNAPC5, PLEKHO2, CPLX3, ZFAT, ATXN7L2, WASHC2C, MST1R, TMEM161A, CD180, DENND1A, LUZP1, TMEM263, DOT1L, NT5DC2, CTNNA1, SLC39A5, LARP4, CLEC18A, SSC5D, CCDC77, GRB7, ESYT3, MORC3, RBMS1, RMC1, RAX, BTD, DET1, PANO1, COMMD7, UBN1, TOP1, IRAK1BP1, MRPS21, ANKK1, FURIN, NFE2L2, ERLN, CCDC91, FSTL3, TOMM7, BBS1, TMEM150C, RASIP1, STAU1, SLC1A5, RAB2A, WDR81, MAMSTR, CNTN2, TMEM175, SNX11, DPYSL4, FBLN5, ZNF429, MACO1, VAT1, GTF2IRD2, MMP16, ADO, PTPN21, HNRNPUL1, SRP54, KLHL42, L3MBTL3, CRELD1, ARL6IP4, UBAP2, GDNF, SLC45A3, TTC6, DNM2, ZC2HC1A, PPP4R3B, FUBP1, TBX2, BCL2L11, LETM2, SLC26A7, FRAT1, ATP5MF, TRPC4AP, FAM174B, FGR, NEGR1, IL26, RAB29, RPS6KA5, CEP120, MED23, DVL1, TMEM165, SUSD2, BANP, NHSL3, ST3GAL6, XPO1, ANKRD9, FDPS, SLC25A15, LILRB2, C11orf24, CCDC97, CTNNB1, LMX1B, COA8, PSRC1, FABP1, FAF1, APOC4, CAVIN1, IFT38, LRGUK, HTR4, CCDC171, KIFC1, MYO5C, TCP11, TMEM91, UBIAD1, B3GAT3, GINS1, NBPF3, RNF181, GAB2, IFT70A, KLHL25, REXO1, EPHA2, TMPRSS12, PLTP, PEX6, GALNT4, CSK, ZNF814, AAMP, MINDY2, MYPN, NEIL2, RRAGC, PRKAG3, AMPD2, C1orf56, MAP3K1, VKORC1, SEC14L2

Column: NIHMS2112495-supplement-MMC2.xlsx-S7-Unnamed_11
Genes (1631): GOLGB1, TMPRSS12, FAM228A, TRIM74, SLC25A24, MEF2D, AKR1C1, DEF6, ZNF385B, AMIGO3, SOAT2, FRMD8, DCDC1, NPC2, PROX2, SEC23IP, ALKBH3, C4B, TRIM73, ZFAT, USP35, HTR4, MLF1, AP1G1, ECM1, ST3GAL4, AURKAIP1, BAIAP2L2, TPRA1, PITPNM2, CLPTM1, AAMP, ADNP2, MICA, PSD4, TBC1D9B, NOP58, DMC1, USP38, DEFB121, SLC38A2, ZNF276, FN3K, AZIN1, TARS1, GOSR2, ALOX5, MCF2L, SYCE1L, ZBTB38, PCNX1, PPP1R3A, NUP160, DNMT3B, SLC33A1, H2BC5, PROX1, GUCY1A2, ZNF184, WNT3A, SLC25A37, YWHAZ, TCF7L2, ITGA2, SLC50A1, MYPN, ELP1, ZNF747, GPRC5C, SUSD2, CASP9, ALG10B, SPMIP11, MIEF2, PLEKHA1, HEY2, SLC15A2, PPFIA2, NUS1, NDST1, HOXC8, RAB29, EPOR, PLCB1, MON1A, BBS12, FCER2, WWP1, FBLN7, ZBTB46, NHSL3, PABPC4, CEBPG, SS18L1, JAZF1, LTBP4, CEP120, HMGXB4, KLHL8, FAM227B, KCNIP2, SGF29, ADGRG6, HMG20A, RAD23A, PSRC1, GPIHBP1, MGAT3, MMP24OS, P2RX3, HLA-G, CAVIN1, VLDLR, DUSP14, ZFHX3, ZFP91, CLXN, YEATS2, WDR12, CHRNB4, PHF19, YDJC, MAP4K4, NDUFV1, BRD2, FGD5, PPP2R3C, NUP88, BLTP3A, SIX1, OSBPL7, LRP4, AP2A1, ZNF641, TTC6, PLA2G12B, SRL, GTF2I, MSL2, PKD1L3, BTN3A2, LIN54, AAGAB, FURIN, ADH4, A1CF, IPPK, CWH43, PTPN9, PHF20, SMARCAD1, EXOG, PSKH1, CFDP1, AMBRA1, CDC25A, IL26, STRN4, BMP7, POU5F1, ITPK1, ZKSCAN3, STK38L, INO80B, ASAP3, SDHA, NCF1, EVI5, NVL, DMRTA2, SEC14L4, GGA3, BNIPL, DNAJC13, PPIH, ABCC8, SLC6A13, DIP2A, PHC2, ZNF165, MARK2, KANSL1, HLA-B, MACF1, PKIB, EIF2B2, FBXO11, SLC5A11, PDHB, TCF21, ADARB1, FRK, LRRC69, RPGRIP1L, GJA9, APOC2, ERAP1, COL6A2, TSC2, LRRC10B, MYOZ1, CYP2R1, HLA-C, COX8A, LMAN1L, LMBR1L, CALCRL, PSMC3IP, ZFP30, WAC, ZFAND2B, RAD52, HBEGF, CLNS1A, STX1B, AHRR, SNX11, ANKRD9, FRAT1, TASOR, UBE2I, CAND2, UBN1, CTBP1, TFEB, PLTP, ZGPAT, PTTG1IP, MFSD2B, ATXN2L, MNS1, POM121L2, PPP1CB, BAHD1, NIPSNAP1, SSPN, STRA8, NHERF2, TRPM7, EFNA5, GOLGA6A, DUSP16, POLR1A, DPEP1, U2SURP, GBE1, SLC25A17, FGF7, FOXN2, SGIP1, BBS1, TNKS2, HECTD4, APOA1, RPL31, GINS1, TSSK1B, TECTB, FGFR1, ID1, IFIT2, IHO1, DNMT3A, SGPL1, TECPR2, ANAPC4, STUB1, C4orf36, PDE4B, TNFAIP3, NFE2L3, TUBGCP4, LARP4B, PDCD6, KDM2B, SLC41A1, DLAT, GUSB, CDYL2, RIMKLB, MBD5, FAM216A, TBC1D14, CCDC125, PRMT8, BAHCC1, ZNF322, TTC27, SIAH3, AMPD2, GPR137B, FOXN4, ARL6IP4, IFT80, TNP1, SESN1, CPXM2, DENND4C, TIA1, FGFBP3, NLRC3, FUBP1, CORO1C, RAD51, HSD17B11, NISCH, AS3MT, EHD4, ADH1C, DPM3, TMEM150C, SENP6, NCOR1, CBARP, SLC7A6, POFUT3, TPD52, ACVR2A, UBE2E3, OLA1, PEX14, ANGPTL8, RBM6, SCAND1, ADAM17, VAPB, JAK2, NASP, WDR90, FEZ2, DNAH1, DOK7, PCCB, WDR31, TIE1, ACOT6, PAPLN, GIMAP7, GPBAR1, TCEA2, HLX, BAG6, LEPR, RNLS, SEMA3F, CCDC51, MED23, BTD, GPR21, TMEM161A, NKX3-1, LDLRAP1, ANKHD1, CHAF1A, NOTCH4, MAU2, ZFP28, MAPK7, CEP192, PISD, CYSTM1, PPM1E, HNF1A, WASHC2C, HARBI1, EIF2S2, CYP20A1, CNNM2, EXOSC6, MRAS, RAB11FIP5, KBTBD6, RIC8B, SETD9, ZSCAN21, COA8, GH1, MS4A6A, DET1, MORF4L1, SPPL3, DDX18, FAM76B, SEPTIN9, VTI1B, CTNNB1, DMTN, UCN2, FLRT1, UBAP2, STH, GIP, MAX, AHCY, POP7, DLK1, HLA-DRB5, JOSD1, SGSM1, FGF21, CCN3, FAM117B, ITIH1, RSPO3, ITGA1, SPRY1, DPYSL4, DYNLL1, STARD6, SHANK3, OR4C13, ANO10, WNT6, NUDT14, SIRT3, TOMM20L, CNN2, REV1, SACK1C, OMD, FES, FSTL3, ARHGEF26, QTRT1, HIBADH, ODF2, PRKAG3, CCDC12, ILF3, MMP16, NEU1, SLC2A12, SLC4A11, LAMA5, VPS13C, PLEC, PPP2R1B, DPYSL5, TRNP1, STARD10, EEF1B2, BBS2, CACYBP, ICA1L, DAXX, FGFRL1, FCGR3A, SRP14, ARHGEF40, CLDN23, ARFGAP3, RMC1, TPST1, C5orf34, ITCH, CCDC92, A2M, TSKU, WDR81, SRP54, TRIM27, PREX1, FABP1, DOT1L, MVP, C3orf49, GBA1, SEPTIN14, POM121C, CYTIP, C2CD2L, CAMKV, DSTYK, HRCT1, BNC1, GNAO1, ARG1, SELENOH, DAGLB, FBLN5, H1-7, SLC2A4, ARRB2, PAFAH1B2, COX14, PHLDB2, BORCS7, DYSF, PPM1A, PTCRA, ZNF429, LRRC4, EYA3, ANHX, DOC2A, GSDMC, ID4, JAML, PGM1, RAB2A, WASHC3, CYP4F2, CENPX, ZNF440, TOP1, INKA2, MAP9, FCSK, MYO9B, COL5A2, LCT, PRAG1, PSMG1, CPLX3, KANK3, PENK, FAM53A, FHIP1A, ABCA8, TRABD, ATP2A3, CCDC91, PRPF3, NADK, SPG7, UCN, CYP2A6, CDK2AP1, CD300LG, EFL1, RNF34, BMPR2, DRAM1, MPDU1, SPHK2, ANXA5, GATD1, SPC24, DGLUCY, MLH1, GOLGA3, RAPH1, TBX18, IRF1, KLRC3, SNX13, C2orf42, CPT1A, SELENOI, SERPINC1, ACP1, PPP1R1C, CNIH3, FAM185A, HOXD9, MACO1, CCT2, GLIS2, CAD, LST1, EIF4G3, PPY, GRM1, SLC25A15, PYGB, DCAKD, TAL1, ILRUN, VPS13A, ANKRD27, TMEM120A, PLPP5, ZNF821, PPP1R36, HNRNPUL1, MARS2, SLC68A1, SLC26A7, PHF5A, CMSS1, HOXC9, DDAH1, ALKAL2, RAB8B, SLC22A5, OCIAD2, PELO, C11orf65, CHTF8, FAM220A, SACS, RASIP1, CPEB4, NCOA6, SLC2A1, CFLAR, C17orf58, PEPD, LETM2, CCNE1, DNASE2, BCL2L11, DGCR2, NDST2, GNMT, PITPNM3, AP3S2, RPS6KB2, USP14, DUSP7, MAP3K1, IER5L, CCNP, SCRN3, DISP2, TIMM50, N4BP2L2, MDM4, PPDPF, NUP210, MMP23B, KATNA1, CTSF, UBXN7, PRR16, CTSB, NUCKS1, TMEM44, CYB561D2, MISO1, PSEN1, YKT6, CDC42BPA, ACP2, ATP2A1, NT5C, RFT1, HLA-F, ARHGAP19, ZNF292, CASKIN2, SCYL1, PKD1, MACROH2A1, PAQR7, BCKDHB, HGFAC, CRELD1, OR2B3, CNTF, TPH1, ATXN2, GCK, SNX31, ALPL, TP53INP2, ABCA1, GTPBP3, HLA-DQA1, PGBD5, FDPS, TPSAB1, DYNC1I2, PPM1J, NF1, SRFBP1, KDM1A, LIMK1, TARBP1, ARHGEF19, LRGUK, MYRF, ATXN7, MASP2, NPAS4, SLC35D1, FNDC9, TREM2, DTX2, HSD17B12, NOVA2, TDRD15, KDSR, ZMIZ2, BIN3, APC, MANBA, APOB, NOTUM, SPDYE5, CBFB, FBRSL1, ADAMTS7, PRIM2, NUDT6, PTCD1, EPHA2, ANKRD44, MTCH2, CDC123, ABO, ZBED5, GRIA1, GPR61, PRMT7, ANKRD36C, YARS1, GIGYF1, VIL1, KIFC1, IRX3, CEP131, ISYNA1, ZNF559-ZNF177, LMF1, HEATR3, ASPSCR1, RPL23A, TRMT61A, MADD, TBX15, SLC25A47, SORT1, VEGFB, TRIOBP, GNA11, SLC39A5, RHOA, DNAJC12, CLEC18A, AMZ1, GALNT4, DAAM2, OGDH, PEX6, HLA-DPB1, CHD7, TMEM82, H3C12, TSSK6, ZKSCAN5, NBPF3, MAFK, MAMSTR, HAPLN4, SHMT1, BCL7C, PCIF1, HMGCR, C11orf24, KIF3B, CISD2, PPP1R3E, ZDHHC6, MYEOV, TRIM65, TIMCC, POC5, SNN, ANGPTL7, RBM5, SIM2, NDUFB8, CSF1, DR1, PRKAB1, TRANK1, FABP2, REXO1, ANKK1, EPB41L5, USP24, GRK2, DPP3, ARFGEF2, ADGRL4, MMRN1, STAU1, TBX2, SNAPC4, AGT, BTNL2, XPO4, TFDP1, UPF3A, RAC1, DPAGT1, ZNF644, QARS1, GORASP2, CARMIL3, TPM2, SCAPER, UVSSA, USP50, KANK2, ZRANB1, PRSS53, PDZK1IP1, KIF20B, NAT8, MLX, DHRS11, NIM1K, TEX10, GADD45G, FASN, CDCA2, ZNF548, ATXN7L2, TACC3, ABLIM3, SCARB1, AMPD1, GPHN, CCNB2, GSK3B, UNC13D, GHRH, C16orf86, SEMA3C, EEPD1, ZNF236, SYT10, MFAP3, ISG20L2, PACS1, HLA-DRA, UQCC5, GRAMD1A, ZNF587, SP1, LACTB, JUND, ZMAT2, ZNF436, FILIP1L, GLS, SNRPC, SPI1, ATP5MF, ERGIC3, SFMBT1, DDRGK1, PANX1, UBE3C, SLC35F5, PTPRA, AMOTL2, SLC34A1, XPO7, UPB1, AURKB, CCDC121, ITIH3, ERLIN1, GAB2, PRICKLE1, HEYL, IL17RA, PARP12, SPX, SLC37A4, TCP11, LSP1, DNAJA3, TRAF1, C5orf47, PNISR, KHNYN, CCR9, HSD17B13, SLC12A8, KDF1, MINDY2, LBH, HBS1L, SIRAL2, POU6F1, KLHL42, G6PC2, SAG, FOXD3, GTF2IRD2, DLG5, PCDH17, HTT, IRF5, DNER, LRATD2, ARHGEF2, RPL37A, C3orf80, NT5DC2, CASTOR1, SF3B2, CD164, KCTD13, IGFBP6, TEX35, L1TD1, PPP2R3A, ISCA2, RPN1, INSIG1, PHLDA2, TMED8, ERICH2, HMGN1, ALDH16A1, ZBTB17, CD2BP2, CBX1, KLHL25, MST1R, MAST2, MPND, MMP24, GIN1, DDT, MLXIPL, UBE2Q2, ACVRL1, FCGR2B, CORO6, ENTPD3, UBE2R2, ANKRD28, RBMS1, RALY, AP3B1, GFI1, KAT2A, C12orf60, FADS2, MAP1LC3A, CYP2W1, CABP7, DNAH10, MED4, PDE5A, ZNF75A, SETD4, PPP2R5A, PGRMC2, C19orf47, TMEM263, KLF3, R3HCC1, ST3GAL6, AEBP1, CNTN2, ELF1, UMPS, CYTH1, NEGR1, MAT2A, LRRTM2, HERC1, NUAK2, PHF13, AKIRIN2, EGF, CELF1, AHNAK, KMT5A, FAM124B, PRM1, C20orf141, AGBL2, MYB, TBC1D10C, FAM120B, ESYT3, HPN, MAF, TMED2, OR51E1, FCRLA, ZNF100, STAG1, ADH1B, ZNF420, GSAP, MAP4, CLN8, TMEM229B, NTAN1, REST, GIPC2, SWAP70, RPS6, ADRB1, DNAJB4, LTBP3, COXFA4L3, KIAA1328, POLR2L, HOXC4, RSBN1L, HOXC5, NFKBIB, SLFNL1, APOL6, C4BPB, AKR1B10, CHEK2, KPNB1, EIF2AK3, RMDN1, COX4I2, ATP5IF1, XRCC3, BAMBI, RMI2, HHIPL1, HAGHL, FREM3, GAPVD1, CACNG1, TRIM66, KIF5B, DHCR7, ZNHIT3, ZNF609, PNMT, YOD1, TMEM107, HSD17B1, ARHGEF15, NFKBIL1, OBP2B, TNPO1, MGA, WASF3, TLK1, PLXDC2, AKTIP, DNAH7, SPOUT1, GTF2A1, CA8, KCNMB4, FBXO33, VAT1, INTS4, RP1L1, SENP3, PTPN21, CPNE8, TTBK2, HGSNAT, MYH7B, XKR8, SERF2, ADGRE5, PDS5B, USP34, ENO3, SKOR1, TOMM7, SLC1A5, FOLH1, PRELID1, CCNL1, RPS6KA5, MFAP2, ATAD2B, PRIM1, PERM1, TMBIM1, BANP, ABI2, XPO1, CABLES1, FUT8, P4HA2, TUBD1, CEP43, SEC14L2, SDCCAG8, GPR137, C2orf69, STYXL1, ERLN, EPO, PABPN1, EYA1, TOM1, CCDC97, SAXO1, CFAP61, TMEM115, ADH5, MYO5C, DOCK3, LCORL, ORMDL3, SNX32, IKZF2, FDFT1, IGF1, CSK, MRPS21, BRD3OS, SNAPC5, AK5, VASN, TRMT10C, NOL4L, CARD9, CYP11B2, PHTF1, PHACTR4, ARHGEF25, MEGF9, ITPKA, MYO1B, LAMC1, EVA1B, LYZ, MGMT, KIF2A, SH2B1, NPC1, ARMS2, SLC27A5, KNTC1, PAXBP1, TMEM167B, TMEM91, GJB7, ETAA1, CCDC77, KIF1B, OVOL1, PRSS8, TNFRSF10C, FKBP10, GFPT1, LAMB1, SUGP1, CNIH4, ABCC5, STEAP2, LRRFIP2, PKN2, NUDCD3, EFCAB5, COL2A1, TMEM60, FUT2, CEP76, FSD2, RELT, RUSC1, KIF9, TMEM219, L3MBTL3, DST, XYLB, GATM, SP5, LAPTM5, RRAGC, SLF2, BEND7, HLA-DQB1, MTAP, CSNK1G1, CD40, IMPDH2, UBIAD1, PXK, SETD1A, FAM186B, LIMD2, MXD3, HOXB5, ZNF607, TPCN2, RALGPS1, KCNH3, ADO, MTIF3, CIC, CDK12, ZNF629, DDB2, ZSWIM8, CCDC146, GPR52, CHD6, H2AX, PRDM5, FGGY, MAPKBP1, UBE2L3, C1orf56, CATIP, PEAK1, TAGLN, VPS11, DNM2, ZNF664, AK3, HOXA9, C1orf105, PHETA1, PIGL, RPP21, B3GAT3, AKIRIN1, DLST, RPAIN, HLA-DRB1, HAX1, ASAP1, TMEM165, ERAL1, LTBP2, WDR26, NT5C3A, CCDC157, ZC3H4, ZNF512B, NMI, ADRB2, KLC2, ZSCAN9, RAB11FIP4, RFC1, SULT1C2, MTX2, VKORC1, UQCR10, COL7A1, CLDN7, TMEM106B, ZNF654, MARCHF8, MORC3, ZNF282, PGS1, FBXL22, LMX1B, DEFB136, DENND2B, MTRFR, NEIL2, ADK, CHFR, MXRA7, POC1B, CD79B, KLHL21, MAP1B, MAFF, SGSM3, CDSN, TAF4, GATAD2A, RPS26, GXYLT1, FSHB, HLA-A, SREBF1, FHOD1, TRIM8, SCUBE3, RELA, CSF1R, FAM222B, PLCB2, IRAK1BP1, ZNF341, SLC20A2, MAP2K6, SLC39A13, CDC16, CNTNAP1, HOMER2, CHST14, CEBPA, KLF12, DMP1, RPAP1, SLC30A5, NIPBL, CSF3, DENND1A, FCER1G, CHMP1A, WDR91, DVL1, ARHGEF18, RUNX2, DDX56, JDP2, NNT, CLP1, C1GALT1, INPP5F, SESN2, LAMC2, ATP6V0D1, TM6SF2, STBD1, CALML4, FAM184B, CDK11A, KDM2A, ADCY4, NDFIP1, ERBB3, FADS1, FOSL2, ZC2HC1A, SZT2, SETD5, OPRL1, RNF169, FNBP1L, RCC1, KCNMA1, LDLRAD4, CKAP5, PPARG, FGR, ZNF335, RRAGA, PRKCE, ERN1, ZBTB45, SLC25A29, CEP170B, MECR, MN1, PHC1, H1-4, DOCK5, SCNN1A, RBBP5, IFT38, HSPB9, MAP3K3, SNX19, FRMPD2, SLC12A2, MVB12A, BPTF, IRX1, HOXB3, DIDO1, LRRC8D, STPG4, NKX6-3, FAM24A, ZSCAN2, MAPRE3, CD180, SLC9B1, LARP1B, ROCK2, PCMTD2, HACE1, SCCPDH, IQCN, ITGB6, TRPC4AP, MIF, BAP1, SFTPB, BRI3, CCND2, TM4SF19, LMO1, RBL2, PLEKHO2, GPR75, PLEKHM1, OCEL1, SIL1, TSEN2, PTPN13, LUC7L2, TMCC2, SLC38A1, IFITM3, TTC19, CACNB4, CSE1L, NCOA7, DPY19L3, PDE3A, TFAP4, USP19, ZFP1, PCYT1A, NOC3L, KPNA4, ANKS1A, NT5C2, RGP1, FANCA, DTHD1, C22orf42, GBF1, ZNF329, GRB7, CARNS1, C16orf90, HERPUD2, KLHL17, PDCD5, RAX, CYBRD1, SPAAR, PSMD11, ZNF573, DSTN, ABTB1, SPDEF, RAPSN, PRMT6, ACSL5, HMBS, DPY19L1, PMEL, SLC2A4RG, KCNJ2, TFR2, WBP2NL, ZDHHC18, KRTAP5-7, WDR1, TP53BP2, ACSL1, MICB, TLCD3B, RARRES2, CHMP3, ADAMTS8, PSMB10, TAOK2, PHTF2, TGOLN2, LRRC74A, SLC45A3, CEP68, C8orf58, GLT8D1, CLCNKB, VEGFC, ZNF233, TUFM, TBL2, NFATC1, LRCH1, FAM174B, LRRC66, STAT3, MANF, FAM24B, THOP1, PGP, WFS1, MSANTD1, STAB1, APOC4, ARHGEF12, LIG3, DNAJB7, SP3, RAB24, KCNJ12, IPO8, PRSS12, ZNF814, TMC4, DDI2, TRIM59, FOXO3, CREB3, CDK5RAP3, H4C8, PPP3R1, BRWD1, NME9, SNX14, CBX4, EPPK1, GPX4, GNB1, PPP1R13B, BCL2L13, COX7A1, PABPC1L, WARS1, VSTM4, PTPRR, IFT70A, TTLL4, MOSPD3, GAB1, DCP2, CSF3R, MIA3, ADAM21, PIK3R2, RNF181, SEC16B, TCAP, ZFYVE21, IGFBP3, C14orf39, M6PR, FRAT2, SLBP, SH3PXD2B, CCDC171, EVI2A, EGR4, INO80, SLC35G6, GNA12, EXOSC5, SFN, TMEM175, ANKRD26, NPEPPS, PNKD, EVX1, QNG1, CHRM4, TTC9B, NFE2L1, ATXN7L3, FAM234A, ATF7, PSPH, UBE2D3, ZAP70, RAB3A, RBM34, ZFAND2A, HYLS1, FBXL20, PCGF3, MYBPC3, PXMP4, LARP4, USP36, LUZP1, ZNF251, XPO5, CAMK2B, RNF183, PLCL1, SSC5D, GIMAP4, HSPA1L, ZNF512, MARK3, COMMD7, TP53I13, LRRC55, STX4, ATF1, FEN1, BMP8A, ABCB4, GLI2, HSPA4, ZNF592, USP53, RERE, B3GAT1, NFE2L2, NARS2, CD19, FAM120A, OSGIN2, PRLHR, GDNF, BGLAP, DHRS12, CFB, PLA2G6, PDCD6IP, MRPS17, MCL1, HNRNPM, CCT6A, DNLZ, PHF11, CTNNA1, GGT5, INA, NCKIPSD, ANKRD54, MRPS26, GSTM4, PRKD2, FHIP2B, HOXC11, DCAF12, MAPRE1, SCAI, LOC400499, MKRN2, PPP4R3B, AGPAT5, RNASEH2B, LHX3, TRAK2, SOCS5, LILRB2, FAF1, CHUK, ZNF471, BICD2, WDR20, SELPLG, ENTR1, ERGIC2, PROCA1, SNX4, ZZEF1, PLCG1, XRN1
